Paper: PMC10363146 (part 10 of 27)
Source: Rummagene, which extracts columns of genes from supplementary tables. Genes are given as human symbols even where the study used another organism, and not in the table's order.

Column: 41598_2023_38681_MOESM1_ESM.pdf-383-Unnamed_0
Caption: statistically significant increase of Myc in normal compared to tumour tissue (Supplementary file, Fig. **S1**)  Supplementary Information
Genes (27): ACAP1 ACKR1 ASPHD1 CACNA1I CD200R1 CD33 DENND5A EMILIN1 FCRL1 FLI1 GALNT1 IL34 IRF9 JAML KPNA2 LHFPL6 LIMK2 MAP3K14 MDFI MDM2 MMP11 RHOB SCARF2 TMEM39A VEGFD XIRP1 ZFP36L1

Column: 41598_2023_38681_MOESM1_ESM.pdf-383-Unnamed_1
Caption: statistically significant increase of Myc in normal compared to tumour tissue (Supplementary file, Fig. **S1**)  Supplementary Information
Genes (26): CA9 CASP4 CNKSR3 COL11A1 CTSG FCER2 FGD2 GNAI3 IL2RB LILRA6 MNDA NRP1 PDIA4 PIP5K1A PLA2G2D RAB32 REG1A RESF1 SIGLEC7 SRSF12 TLR4 TMEM268 TNFRSF12A TPM3 TRIM38 VCAM1

Column: 41598_2023_38681_MOESM1_ESM.pdf-383-Unnamed_2
Caption: statistically significant increase of Myc in normal compared to tumour tissue (Supplementary file, Fig. **S1**)  Supplementary Information
Genes (27): APOBEC3D ARHGAP15 BAG5 CCR3 CFAP210 CLEC17A CXCR2 DEPP1 DISC1 EDN2 FCGR2B FJX1 HCLS1 HLA-DOA HLA-DOB MFHAS1 MSC NID2 NKG7 NLRP10 NOD2 RAP1B SIRPD SLAMF7 WDFY4 YBX3 ZHX2

Column: 41598_2023_38681_MOESM1_ESM.pdf-383-Unnamed_3
Caption: statistically significant increase of Myc in normal compared to tumour tissue (Supplementary file, Fig. **S1**)  Supplementary Information
Genes (27): ARRDC5 C19orf38 CD180 CD1A CD3E CYBRD1 FST GNA15 GNAO1 HAS3 HGF IKZF1 ISLR KLF7 LAX1 LRP1 LTA MGP MYD88 NGFR SEL1L3 SFRP2 STK10 TNFAIP1 TRAM2 TWIST1 VCL

Column: 41598_2023_38681_MOESM1_ESM.pdf-383-Unnamed_4
Caption: statistically significant increase of Myc in normal compared to tumour tissue (Supplementary file, Fig. **S1**)  Supplementary Information
Genes (26): ARID5A CARD11 CCDC50 COLEC12 CPXM1 EMB ENTPD7 HMGA1 ICAM4 IFNGR2 IRF7 KRT80 LILRB5 MAFF MIDEAS NID1 PARP15 PIK3CG RIGI SIX3 SOCS5 SOD2 TGFBR1 TNFRSF10B TTLL7 WIPF1

Column: 41598_2023_38681_MOESM1_ESM.pdf-383-Unnamed_5
Caption: statistically significant increase of Myc in normal compared to tumour tissue (Supplementary file, Fig. **S1**)  Supplementary Information
Genes (26): ARHGAP30 B4GALT5 CCDC88A CD4 CD40LG GFRA1 KLF16 MALT1 MS4A3 NCKAP1L NUP98 PAK3 PCDHB12 PCOLCE PHF20 PPP1R12A PRG2 RAC2 RASA3 RCN3 SERPINF1 SIGLEC9 SLA2 SPARC TSC22D2 VCAN

Column: 41598_2023_38681_MOESM1_ESM.pdf-383-Unnamed_6
Caption: statistically significant increase of Myc in normal compared to tumour tissue (Supplementary file, Fig. **S1**)  Supplementary Information
Genes (26): CCDC120 CHSY3 DCP1A DUSP14 EMP1 FAM53C FCRL6 FKBP7 GFRA2 GPR141 IRF4 ITGB3 KDM6B KLRC2 LILRB1 MSN MYO1F PHLDA1 RELA SFRP4 SMCHD1 SPN SYNCRIP TNFRSF13C ULBP1 XRCC2

Column: 41598_2023_38681_MOESM1_ESM.pdf-383-Unnamed_7
Caption: statistically significant increase of Myc in normal compared to tumour tissue (Supplementary file, Fig. **S1**)  Supplementary Information
Genes (25): ARHGEF6 ARPC5 CABP2 CILP CLEC4A DNAJB1 ETV6 EVI2A FGFR1 FRZB GAPT GGT5 GRAP2 GRM4 GXYLT2 HFE IL18BP LAMA2 NFAM1 NRP2 PAG1 RBMXL1 SLFN5 VWF ZNF831

Column: 41598_2023_38681_MOESM1_ESM.pdf-383-Unnamed_8
Caption: statistically significant increase of Myc in normal compared to tumour tissue (Supplementary file, Fig. **S1**)  Supplementary Information
Genes (27): ARHGAP17 BTLA CCL21 CD5 CHRM2 CLDN4 CSRNP2 CTLA4 CYTIP FGF10 HLA-DRA LSP1 MAP3K7 MLKL MS4A1 MTHFD2 PAPPA PIWIL4 PLAAT4 RBMS3 RELB RYBP S100A2 SGTB SLC1A3 TBCCD1 TMEM59L

Column: 41598_2023_38681_MOESM1_ESM.pdf-383-Unnamed_9
Caption: statistically significant increase of Myc in normal compared to tumour tissue (Supplementary file, Fig. **S1**)  Supplementary Information
Genes (27): ALOX5AP ASIP BASP1 CD3D COL6A5 FCRLA GADD45B GPRIN1 HEPH ICOS ITGB2 ITPKC JAK3 MT1A PXDN RRAD SASH3 SERTAD2 SIX6 TLR10 TMEM156 TMEM212 TMEM45A TRIM22 TUBA1C TUT7 TXNDC5

Column: 41598_2023_38681_MOESM1_ESM.pdf-384-Unnamed_0
Caption: statistically significant increase of Myc in normal compared to tumour tissue (Supplementary file, Fig. **S1**)  Supplementary Information
Genes (26): ABI3BP BMPER CLC CLEC7A CRHR1 EREG FCAR FILIP1L FOXO3 FRMD4B HCST HLA-E IFNGR1 MEX3A MSR1 NFKB2 OR52E4 PCDHGA5 PPFIBP1 RIPK1 STING1 SYN1 TESPA1 TREM1 TUBB6 ZNF460

Column: 41598_2023_38681_MOESM1_ESM.pdf-384-Unnamed_1
Caption: statistically significant increase of Myc in normal compared to tumour tissue (Supplementary file, Fig. **S1**)  Supplementary Information
Genes (26): AOC3 C16orf54 CCN2 CD2 CD22 CD38 CD6 CDH6 CHCT1 CUX2 DMP1 ELANE FOXN2 GFI1 ITGA5 KDM5A KLF10 NIBAN3 PARVG PIK3R5 POU4F2 RNASE6 RUBCNL S1PR2 SIGLEC14 SYNC

Column: 41598_2023_38681_MOESM1_ESM.pdf-384-Unnamed_2
Caption: statistically significant increase of Myc in normal compared to tumour tissue (Supplementary file, Fig. **S1**)  Supplementary Information
Genes (26): ACTB ALOX15 APBB1IP CD52 DTHD1 EOMES F13A1 FANCA FDCSP GNG2 GPR55 HKDC1 IL10 LAT2 NLRC3 NOTCH2 OAS3 PARP8 PCDHB15 PRAMEF20 PRELP PRRC2C SLC8A3 VAV1 WEE1 YWHAG

Column: 41598_2023_38681_MOESM1_ESM.pdf-384-Unnamed_3
Caption: statistically significant increase of Myc in normal compared to tumour tissue (Supplementary file, Fig. **S1**)  Supplementary Information
Genes (27): ABCC9 BMP2 BRCA2 C1orf162 CSTA ELF4 GAB2 HK3 IFITM1 KIR3DL2 KLHL29 LPGAT1 LRRC15 MOXD1 MS4A2 MTCL1 NCR1 NIBAN1 POSTN PRAMEF4 PRR11 RARRES1 RBM24 RTKN2 SKIL SNX20 UGDH

Column: 41598_2023_38681_MOESM1_ESM.pdf-384-Unnamed_4
Caption: statistically significant increase of Myc in normal compared to tumour tissue (Supplementary file, Fig. **S1**)  Supplementary Information
Genes (27): ADCY7 ASCC3 BMP1 C1QB C1QC CD14 CDKN2B CPZ CTSW GLIPR2 IL27RA KLRC1 MC4R MYOD1 P2RX5 PRAM1 PRICKLE1 PYGL RAB42 RAPH1 S100B SP140 SP9 STAT1 TM4SF4 TRABD2A USP6NL

Column: 41598_2023_38681_MOESM1_ESM.pdf-384-Unnamed_5
Caption: statistically significant increase of Myc in normal compared to tumour tissue (Supplementary file, Fig. **S1**)  Supplementary Information
Genes (25): ACTRT2 BMAL2 CD74 CDK17 GASK1B GMFG GMIP GPR161 GPR174 HAPSTR1 HDX HERPUD2 HSP90B1 ITGAD MAPRE1 POU2AF1 PVR RAI14 S100A16 SCN1B SIRT1 TTC24 TTC39A VGLL2 VSIG4

Column: 41598_2023_38681_MOESM1_ESM.pdf-384-Unnamed_6
Caption: statistically significant increase of Myc in normal compared to tumour tissue (Supplementary file, Fig. **S1**)  Supplementary Information
Genes (27): ASZ1 BEND6 CENPA CHRNA6 COL4A2 CPA3 CRP CXCL11 DDHD1 EFNA1 FERMT3 FMOD GARRE1 GPC4 IL16 IL2RG IRAK2 ITSN1 OTUD4 SAMD3 SIGLEC10 SIRPB1 SPON2 STAT4 UPP1 WAS YWHAZ

Column: 41598_2023_38681_MOESM1_ESM.pdf-384-Unnamed_7
Caption: statistically significant increase of Myc in normal compared to tumour tissue (Supplementary file, Fig. **S1**)  Supplementary Information
Genes (25): ABCA6 ABHD5 BARD1 CLEC9A CMA1 DOCK11 EBF1 ERCC6L GPSM3 HRK IER3 IL18RAP IRAK3 ITGAL ITGAM KDM5B KRT26 LAIR1 LY6H MRC1 NFKBIE NFYA SPTA1 TNFSF11 TXLNA

Column: 41598_2023_38681_MOESM1_ESM.pdf-384-Unnamed_8
Caption: statistically significant increase of Myc in normal compared to tumour tissue (Supplementary file, Fig. **S1**)  Supplementary Information
Genes (26): AGAP2 CCNB2 CD163L1 CDC42SE2 CORO1A DGKD ETV7 FAM114A1 FCER1G IL17REL KCTD20 KLRK1 KRTAP4-11 LYN MATN3 MEF2D MMP23B MYO1G PIF1 PRKCB RGPD8 STXBP1 TFPI2 TLR2 TPSAB1 TYROBP

Column: 41598_2023_38681_MOESM1_ESM.pdf-384-Unnamed_9
Caption: statistically significant increase of Myc in normal compared to tumour tissue (Supplementary file, Fig. **S1**)  Supplementary Information
Genes (26): ADGRE1 ARHGAP11A ARHGDIB ARL13B CCN5 DEGS1 DLGAP1 DNAJB11 FCRL5 GGTA1 GLI1 GRK3 HLA-DQA2 IL21R INPP5D LIX1L LY96 MS4A6A NBPF14 PMAIP1 PRPF38A SIGLEC8 TAS2R43 TASL TIGAR ZNF80

Column: 41598_2023_38681_MOESM1_ESM.pdf-385-Unnamed_0
Caption: statistically significant increase of Myc in normal compared to tumour tissue (Supplementary file, Fig. **S1**)  Supplementary Information
Genes (25): ADGRB2 ATP11C BTN2A2 C3AR1 CADM3 CBL CD300A CD5L CNTLN CTHRC1 DDR2 FAR2 FILIP1 GTF2E2 IL9R KCNF1 LATS2 MELK MIDN SDK1 SLAMF8 SPIB TAGLN2 TGFB2 TNXB

Column: 41598_2023_38681_MOESM1_ESM.pdf-385-Unnamed_1
Caption: statistically significant increase of Myc in normal compared to tumour tissue (Supplementary file, Fig. **S1**)  Supplementary Information
Genes (25): ACTN1 CALD1 CHORDC1 CLEC10A FPR2 GDF11 HLA-A HYOU1 IL11 JMJD1C LRRN1 MEIS3 PCDHB10 PDGFRA PDGFRL PSG1 PTGS2 RNF138 SH2D2A SIRPG TMEM196 TOP2A ZEB2 ZFP69B ZNF267

Column: 41598_2023_38681_MOESM1_ESM.pdf-385-Unnamed_2
Caption: statistically significant increase of Myc in normal compared to tumour tissue (Supplementary file, Fig. **S1**)  Supplementary Information
Genes (23): ATP2B4 BATF C1QTNF1 CCL13 CD1C CD37 CDON CLEC2B CXCR3 EFEMP1 IL1B KIF21B LDLR NLRC5 NUDT10 ODF2 PLD2 PTPN12 RBP1 SLCO5A1 SNCB TLR6 UBASH3A

Column: 41598_2023_38681_MOESM1_ESM.pdf-385-Unnamed_3
Caption: statistically significant increase of Myc in normal compared to tumour tissue (Supplementary file, Fig. **S1**)  Supplementary Information
Genes (27): ANP32D BCL10 CAP2 CDC42EP4 CITED1 DEPDC1 DOCK10 FGFBP2 FHL3 GLT8D2 GPR15 HNRNPF KCNA3 KRT8 MAP7D1 MED6 MIXL1 NFKB1 NUFIP2 OSR1 PDLIM5 PRAME RNF217 SLC46A2 TAP1 ZNF365 ZNF683

Column: 41598_2023_38681_MOESM1_ESM.pdf-385-Unnamed_4
Caption: statistically significant increase of Myc in normal compared to tumour tissue (Supplementary file, Fig. **S1**)  Supplementary Information
Genes (27): ABCA9 ADAMTSL4 BUB1 C5orf58 CD72 CEACAM4 CYBC1 FERRY3 FKBP11 GMEB1 HSPA5 IFNAR2 MED17 NIN PAPLN PNRC1 PTCRA PTEN REG1B RGL4 SLC7A11 STATH TES TMC8 TRH TTYH2 TUBA1B

Column: 41598_2023_38681_MOESM1_ESM.pdf-385-Unnamed_5
Caption: statistically significant increase of Myc in normal compared to tumour tissue (Supplementary file, Fig. **S1**)  Supplementary Information
Genes (27): APOBR ARAP2 C1RL C2CD4B CASP5 CCDC184 CCR5 CD1D CSF1R CXCR1 DDX60L DERL1 DNAJC5B FKBP14 GPR176 GPR3 HLA-DPA1 IL33 ITGAX KCMF1 KLF5 MRC2 NLGN2 PLEKHO1 SLC35F6 SRP72 TGFBI

Column: 41598_2023_38681_MOESM1_ESM.pdf-385-Unnamed_6
Caption: statistically significant increase of Myc in normal compared to tumour tissue (Supplementary file, Fig. **S1**)  Supplementary Information
Genes (26): ANGPTL7 B3GNT7 BLM CCR6 CD200 CDC27 CDC7 CDCA7 CFB CHD1 CLDN9 EPOP EXT1 GBGT1 INMT KIF2A LILRA2 LPAR4 MAP4K1 MKI67 MOBP PLA2G7 PLEKHA4 RASSF3 SMC6 UNC13D

Column: 41598_2023_38681_MOESM1_ESM.pdf-385-Unnamed_7
Caption: statistically significant increase of Myc in normal compared to tumour tissue (Supplementary file, Fig. **S1**)  Supplementary Information
Genes (27): AKNA C1QA CAPZA1 CD177 CD27 CRISPLD1 CTSZ DUSP22 EZH2 FNDC1 GABPB1 HLA-DPB1 IFIT3 KIAA1210 KLHL25 LST1 MEI1 MORF4L2 MTCL3 NCF1 OLFML1 PGA4 SCGN SCUBE2 SIGLEC1 VASP ZNF217

Column: 41598_2023_38681_MOESM1_ESM.pdf-385-Unnamed_8
Caption: statistically significant increase of Myc in normal compared to tumour tissue (Supplementary file, Fig. **S1**)  Supplementary Information
Genes (26): A2M ADGRG5 BTN3A2 CARMIL2 CLIC2 CXCL10 FAP FCRL3 FUT8 FYTTD1 HTR2B ITPRIPL1 LOXL1 MAP4K4 MS4A4A NELL2 NR2F1 PLB1 SELP SH3GL1 SLC37A2 SPECC1 TBC1D2B TLR7 VASH2 ZNF800

Column: 41598_2023_38681_MOESM1_ESM.pdf-385-Unnamed_9
Caption: statistically significant increase of Myc in normal compared to tumour tissue (Supplementary file, Fig. **S1**)  Supplementary Information
Genes (24): AREG B4GALT1 CCR2 CHD4 CXCL6 CYP19A1 GLI2 HRH4 IFITM3 LOXL3 MFAP4 MTA2 PAX5 PBRM1 PCDHB14 PIK3R6 PPM1D PTPN2 S100A12 SLC24A4 SWAP70 TLE1 ZNF101 ZNF749

Column: 41598_2023_38681_MOESM1_ESM.pdf-386-Unnamed_0
Caption: statistically significant increase of Myc in normal compared to tumour tissue (Supplementary file, Fig. **S1**)  Supplementary Information
Genes (25): ADH1A CCN4 CLEC4D COL6A2 CSF2 DLGAP4 EVI5 GKN1 IKZF4 JCHAIN MICB MYLK NLRC4 PPP4R1 PSME4 PTGER2 RAB31 RUMY4 TRA2B TRANK1 UBTFL1 UCP1 WTAP XBP1 ZNF35

Column: 41598_2023_38681_MOESM1_ESM.pdf-386-Unnamed_1
Caption: statistically significant increase of Myc in normal compared to tumour tissue (Supplementary file, Fig. **S1**)  Supplementary Information
Genes (21): CASP8 CSRP3 E2F2 FAM181A GRK6 LYVE1 MACF1 MAP1LC3B MAP3K12 MEGF11 MMP17 PLEKHG2 PNMA2 RAB33A RPGRIP1 S100A8 SCG2 SDC3 TNFRSF13B VWCE ZBP1

Column: 41598_2023_38681_MOESM1_ESM.pdf-386-Unnamed_2
Caption: statistically significant increase of Myc in normal compared to tumour tissue (Supplementary file, Fig. **S1**)  Supplementary Information
Genes (26): ALMS1 C7 CASP1 CCR7 CD80 CILP2 COL14A1 CSF2RA EGR1 FEZ1 FMO3 GRXCR1 HDC HS3ST1 IER5 IL17RA LTBP2 LYPD1 PDCD1 RASGRP4 RBFOX2 RFLNB SH3PXD2A SPAG1 STK38L TRPV2

Column: 41598_2023_38681_MOESM1_ESM.pdf-386-Unnamed_3
Caption: statistically significant increase of Myc in normal compared to tumour tissue (Supplementary file, Fig. **S1**)  Supplementary Information
Genes (27): APOBEC3G BCL11A BCL6 C20orf141 CCL19 CYTH4 EBI3 ELAPOR1 FCER1A FCHO1 GUCY2F IGSF6 KMT2E LPXN NDC80 NLGN4X NRAS PPIG RASD2 RBBP6 RELL1 RNF182 S1PR4 TARM1 TBX20 TNFAIP2 ZNF595

Column: 41598_2023_38681_MOESM1_ESM.pdf-386-Unnamed_4
Caption: statistically significant increase of Myc in normal compared to tumour tissue (Supplementary file, Fig. **S1**)  Supplementary Information
Genes (26): ALOX5 B2M C1QTNF6 CASP3 CCDC146 CCR4 CIITA DEF6 ERAP1 EXTL1 IFNL2 KCNQ3 NCEH1 PIK3CD PTGDR RPL12 RTN1 SH3BP1 SLC16A6 SLC49A4 SLC7A2 SPI1 ST8SIA1 TAS2R9 TLR9 ZNF469

Column: 41598_2023_38681_MOESM1_ESM.pdf-386-Unnamed_5
Caption: statistically significant increase of Myc in normal compared to tumour tissue (Supplementary file, Fig. **S1**)  Supplementary Information
Genes (24): ARHGAP9 BLK CEACAM8 CHI3L2 DTNA EMP3 GPR18 GZMM HAUS2 IMPDH2 ISLR2 KIAA0930 KRTAP13-4 LEF1 NCK1 PAQR4 PHACTR2 PMEPA1 QTMAN RASAL3 SLC1A7 STYX TINF2 TRPC3

Column: 41598_2023_38681_MOESM1_ESM.pdf-386-Unnamed_6
Caption: statistically significant increase of Myc in normal compared to tumour tissue (Supplementary file, Fig. **S1**)  Supplementary Information
Genes (25): AP4E1 BCAT1 BMP2K CASS4 CMTM2 FHL1 FLRT2 FNBP1 FSHR HIVEP2 MAP3K5 NKX6-3 PCDHGB2 PDE4D PI15 PSD3 RAB20 RFPL4A SEMA4B SEMA4C ST3GAL2 TTC39C UGGT1 UNC5CL ZNF878

Column: 41598_2023_38681_MOESM1_ESM.pdf-386-Unnamed_7
Caption: statistically significant increase of Myc in normal compared to tumour tissue (Supplementary file, Fig. **S1**)  Supplementary Information
Genes (27): C2 CSNK1A1 CSNK1G3 CYSLTR1 DEFB103B DOK2 DTL EIF2AK3 ENDOD1 FCHSD2 GCSAML IGDCC4 IGLON5 KIF3C LETM2 LRRK1 NKAIN4 OR10A3 OR52D1 OTOP3 R3HDM4 SIDT1 SIPA1L2 TWIST2 UBE2H ZNF410 ZNF532

Column: 41598_2023_38681_MOESM1_ESM.pdf-386-Unnamed_8
Caption: statistically significant increase of Myc in normal compared to tumour tissue (Supplementary file, Fig. **S1**)  Supplementary Information
Genes (24): ANTXR2 BRPF1 C10orf105 CCDC9 CDCA2 DOK3 FAM171B GPR37 HNRNPAB IWS1 LTB MID1 MUC7 NCF4 PCDH17 PLXDC1 PRG3 PTCH2 SH3GLB1 SLA SOWAHC TAP2 TIAM1 TRPA1

Column: 41598_2023_38681_MOESM1_ESM.pdf-386-Unnamed_9
Caption: statistically significant increase of Myc in normal compared to tumour tissue (Supplementary file, Fig. **S1**)  Supplementary Information
Genes (25): ADGRG1 APAF1 BZW1 CD19 CFAP47 CXCL1 CXCR5 EPC2 FLNA IDO1 KRTAP1-5 LILRA1 NCR3 NEXN NNMT NPC1 NSG1 NUP58 PGLYRP1 PLIN3 RHOG SIGLECL1 SPAG11A TEX19 TMEM185B

Column: 41598_2023_38681_MOESM1_ESM.pdf-387-Unnamed_0
Caption: statistically significant increase of Myc in normal compared to tumour tissue (Supplementary file, Fig. **S1**)  Supplementary Information
Genes (26): ADCY3 ADORA3 BTBD19 BTN3A3 CCIN COL21A1 DLGAP5 ERI1 GNB4 HEYL KIF5A MUC12 NFIX NME8 NMI PER2 PITPNM1 RALGDS SGCD SLC35C1 SPATA12 TNFRSF10A TRIM62 VIPR2 ZCCHC24 ZDHHC18

Column: 41598_2023_38681_MOESM1_ESM.pdf-387-Unnamed_1
Caption: statistically significant increase of Myc in normal compared to tumour tissue (Supplementary file, Fig. **S1**)  Supplementary Information
Genes (25): ARRB2 ATF7 B3GALNT2 BCAR1 CCND2 CD276 CENPF CEP112 DPEP2 EFHD2 FBXW7 FUT7 HIF1A ISG20L2 MAP1A MARCKSL1 MNT MOB3A RANBP17 RGS9 RPL10 RPS2 TMEM121B TRIM40 ZBTB32

Column: 41598_2023_38681_MOESM1_ESM.pdf-387-Unnamed_2
Caption: statistically significant increase of Myc in normal compared to tumour tissue (Supplementary file, Fig. **S1**)  Supplementary Information
Genes (27): ADRA2A AMMECR1L ARMC3 ATP2B1 CNTFR CXCL9 DIAPH2 EIF5B ENC1 FOSL2 IL18R1 IL31RA INSL6 MYBPC2 NEIL3 OSCAR PLCXD2 PRKCH RAB35 RAPGEF5 RSU1 SERPINB11 TLR1 TMEM43 TNIK TRERF1 UBE2D1

Column: 41598_2023_38681_MOESM1_ESM.pdf-387-Unnamed_3
Caption: statistically significant increase of Myc in normal compared to tumour tissue (Supplementary file, Fig. **S1**)  Supplementary Information
Genes (26): CAPN11 CDC37L1 CLDN1 CNKSR2 ELAVL4 FOLR2 FYCO1 GINS4 GPR142 HK2 KIF2C MAN2B1 MAP3K20 MYBL2 NCOA3 OSBPL10 PLBD2 PLSCR1 SH3RF3 SP110 TBXAS1 TEP1 TMSB10 TNKS2 TRPM2 VSIR

Column: 41598_2023_38681_MOESM1_ESM.pdf-387-Unnamed_4
Caption: statistically significant increase of Myc in normal compared to tumour tissue (Supplementary file, Fig. **S1**)  Supplementary Information
Genes (27): ANKRD44 AZIN1 CEP128 CLSPN EPSTI1 FERMT2 FOXG1 GNB1 HHIPL1 HMCN1 HOOK3 HS3ST2 LAIR2 LOXL2 LRRC32 MPIG6B NT5DC3 OR52N4 PPARD RAB30 RBM12 RGS19 SDC4 SEZ6L SHISA5 TASOR2 TLE4

Column: 41598_2023_38681_MOESM1_ESM.pdf-387-Unnamed_5
Caption: statistically significant increase of Myc in normal compared to tumour tissue (Supplementary file, Fig. **S1**)  Supplementary Information
Genes (21): ADIPOQ BRCA1 CCDC102B CCL11 CHRD CXCL16 DCX DGKH HNRNPA0 INTS8 KCTD4 KRT18 NOL8 NUP160 PHF20L1 PIP4K2A SLC38A8 SLIT1 SOCS1 SYTL1 TAF5L

Column: 41598_2023_38681_MOESM1_ESM.pdf-387-Unnamed_6
Caption: statistically significant increase of Myc in normal compared to tumour tissue (Supplementary file, Fig. **S1**)  Supplementary Information
Genes (25): ADAM17 BIN2 CD101 CDC6 HRCT1 KCNH8 KCNK6 KEL KRT24 LONRF1 PDGFRB PRND PSTPIP2 PTGER4 RASSF1 RIN1 SERPINA3 SLC10A6 SORBS2 SYT16 TBX5 TPM1 TUBB3 UBD ZNF597

Column: 41598_2023_38681_MOESM1_ESM.pdf-387-Unnamed_7
Caption: statistically significant increase of Myc in normal compared to tumour tissue (Supplementary file, Fig. **S1**)  Supplementary Information
Genes (26): ACTL8 CCL4 CFAP184 CHODL CLSTN2 CXCL13 DCBLD2 FBLIM1 FEM1B GALNT7 GRK5 HR ITPRIP LRRC4C MAPKAPK2 MEX3D NAV1 PDCD1LG2 PSG9 PSTPIP1 RGS14 SLC41A2 SSC5D TEX11 TMCC1 ZNF644

Column: 41598_2023_38681_MOESM1_ESM.pdf-387-Unnamed_8
Caption: statistically significant increase of Myc in normal compared to tumour tissue (Supplementary file, Fig. **S1**)  Supplementary Information
Genes (27): ARHGAP45 BCL9 CCL20 CD79A CFAP54 DCAF12 DENND4A DONSON DPY19L1 FCGR3B LCK LGALS12 MET MFAP2 MMP10 MTF1 PABPC4 PITPNB PLCB4 PLXDC2 PREX1 PROK2 R3HDM1 RNF125 RUBCN RUMY2 UNC5A

Column: 41598_2023_38681_MOESM1_ESM.pdf-387-Unnamed_9
Caption: statistically significant increase of Myc in normal compared to tumour tissue (Supplementary file, Fig. **S1**)  Supplementary Information
Genes (27): BTBD10 CH25H CLEC12B CYLD DLX4 DNAJC2 EOGT ESYT1 ETV3 FAS HNRNPA1L2 HPR IQGAP3 ITGA9 KCNA2 KLF8 MAGED4B NECAP2 PPP3R1 PROCR PRR7 SAMD15 SGMS2 SYCP3 TSPAN18 VSIG1 XCL1

Column: 41598_2023_38681_MOESM1_ESM.pdf-388-Unnamed_0
Caption: statistically significant increase of Myc in normal compared to tumour tissue (Supplementary file, Fig. **S1**)  Supplementary Information
Genes (23): AMOTL1 ASPM BAZ1B C4orf50 CBFA2T3 COL8A2 EDNRB HLA-B HSD17B6 IL23A KIAA0408 KIF4A LYG1 P2RX7 PIK3AP1 PLCB2 PMM2 REEP1 ROPN1L RSPH4A SENP1 SMURF1 TOPBP1

Column: 41598_2023_38681_MOESM1_ESM.pdf-388-Unnamed_1
Caption: statistically significant increase of Myc in normal compared to tumour tissue (Supplementary file, Fig. **S1**)  Supplementary Information
Genes (27): ACER3 ARID4B ATF3 CA13 CAMK2D CDC20 CYRIB GNAI2 HSD3B1 HSPB6 JUND KRT86 LIMK1 LIPN MYRF NEGR1 OSBPL11 PAK1IP1 PLAC8L1 RAB9B RNF41 SLC18A2 SP7 SPRY4 TBC1D10C TMEM131L ZDHHC5

Column: 41598_2023_38681_MOESM1_ESM.pdf-388-Unnamed_2
Caption: statistically significant increase of Myc in normal compared to tumour tissue (Supplementary file, Fig. **S1**)  Supplementary Information
Genes (27): ADAM28 AKAP5 ARHGEF38 ATP10D CACNA1G CD244 CFL1 CRLF1 DDX18 DNAJA1 ERF FBLL1 GM2A LYST MEF2C MYO1D NAB1 PLIN4 POLR2D REL RGMA SETD7 SHOC2 SOX21 TENT5A TNIP2 TWF2

Column: 41598_2023_38681_MOESM1_ESM.pdf-388-Unnamed_3
Caption: statistically significant increase of Myc in normal compared to tumour tissue (Supplementary file, Fig. **S1**)  Supplementary Information
Genes (27): ACHE C7orf57 CDC42EP3 CHST7 CORO7 EPB41 FASLG FHIP1B GCNT1 KCNB2 KIFC1 KLRG1 LGALS9B MDK MILR1 MX2 NSRP1 PAPOLG PHF19 PLGLB2 PTPN7 PUS3 RASSF6 STAT6 TMEM273 TNFRSF17 XKR3

Column: 41598_2023_38681_MOESM1_ESM.pdf-388-Unnamed_4
Caption: statistically significant increase of Myc in normal compared to tumour tissue (Supplementary file, Fig. **S1**)  Supplementary Information
Genes (26): ADAM9 ADAMTS16 ADGRA2 ALPK3 COL12A1 DERL3 FAM9B GARIN3 IGFN1 LRRC8C MCHR2 MID2 MMD NFE2L3 PIGR PLP1 POLR3C ROCK1 RRM2 RTP5 SDS SETX SYT12 TICRR TRIM9 TTC29

Column: 41598_2023_38681_MOESM1_ESM.pdf-388-Unnamed_5
Caption: statistically significant increase of Myc in normal compared to tumour tissue (Supplementary file, Fig. **S1**)  Supplementary Information
Genes (26): ADCYAP1 ARHGAP25 BPIFB4 CNGB1 CYP1B1 DDIAS EID3 FAM110B FBLN7 GAL3ST4 GNL2 LTBP4 MYB MYO3A PCDHB2 PDE5A PDZD4 PLAAT5 PLD4 PURB SAA1 SOAT1 SPAST TMEM179 TRARG1 UVRAG

Column: 41598_2023_38681_MOESM1_ESM.pdf-388-Unnamed_6
Caption: statistically significant increase of Myc in normal compared to tumour tissue (Supplementary file, Fig. **S1**)  Supplementary Information
Genes (27): ACAP2 ACTN3 AKAP13 ARHGAP10 ASF1B BMPR2 CCDC97 CCL24 CLDND1 COMP DNALI1 DYNLT4 FOXF2 GNLY GRIA1 HROB IL32 KCNN4 LGALS9 LRRC41 MPO NFE2L2 PGM3 PML SPON1 TECTB UBXN2A

Column: 41598_2023_38681_MOESM1_ESM.pdf-388-Unnamed_7
Caption: statistically significant increase of Myc in normal compared to tumour tissue (Supplementary file, Fig. **S1**)  Supplementary Information
Genes (23): ACAN ANKFN1 CALHM6 CD99 COLEC10 CRYAB CYP2C9 DCHS2 FAM135A FOXO3B GPR4 HJURP HLA-F KIF14 LAYN MEOX1 PCDH19 RXRG STAT2 TCF12 UHRF1 WDR26 ZNF609

Column: 41598_2023_38681_MOESM1_ESM.pdf-388-Unnamed_8
Caption: statistically significant increase of Myc in normal compared to tumour tissue (Supplementary file, Fig. **S1**)  Supplementary Information
Genes (25): ADRB3 ANLN CDK12 CDR2 COX6B2 FAM78A FBXO41 GPR132 HUS1B HVCN1 IGLL1 IL1A ITGA11 ITGB8 IZUMO1R LECT2 MAS1L OAS2 SMOX SRPX STK17A TRAF4 TREML4 YWHAB ZNF487

Column: 41598_2023_38681_MOESM1_ESM.pdf-388-Unnamed_9
Caption: statistically significant increase of Myc in normal compared to tumour tissue (Supplementary file, Fig. **S1**)  Supplementary Information
Genes (27): ADAM8 AFG2A APOL4 BMP5 C11orf21 CD1E CD226 CWC22 ENOX2 GFOD1 HHIP ICAM3 IL37 ITGAV KCNK17 MCUB NBEA NFIA PCDHB13 POTEE PRKAG3 PTPRCAP REPS1 SHROOM2 TPRG1 XCL2 XPO1

Column: 41598_2023_38681_MOESM1_ESM.pdf-389-Unnamed_0
Caption: statistically significant increase of Myc in normal compared to tumour tissue (Supplementary file, Fig. **S1**)  Supplementary Information
Genes (25): AFF4 CAP1 CD248 CRISP3 CRK DESI2 EDN1 FOXP3 FRMD8 HIC1 HSPH1 IL12B JADE3 MAP1LC3B2 MEIS1 MSH6 NXPE3 OPRK1 PDLIM7 PEAK1 PLEKHM1 RBBP8 TAF1D TTC28 WASF1

Column: 41598_2023_38681_MOESM1_ESM.pdf-389-Unnamed_1
Caption: statistically significant increase of Myc in normal compared to tumour tissue (Supplementary file, Fig. **S1**)  Supplementary Information
Genes (26): ALPK2 CAVIN1 CCDC88B CDH22 CEBPD CEP55 ERICH3 FAM111B FAM180B FOXP1 MPZL1 ODAD2 PACSIN1 PCDHB7 PLEKHA1 PLEKHA2 PSMB9 RIMKLB RRP12 SLFN12L SMAP1 SNTB2 SPRTN TGIF1 TMEM151A TNNI2

Column: 41598_2023_38681_MOESM1_ESM.pdf-389-Unnamed_2
Caption: statistically significant increase of Myc in normal compared to tumour tissue (Supplementary file, Fig. **S1**)  Supplementary Information
Genes (25): AP1S2 CIMAP1B CLDN3 ELMO1 FOXD4L6 HAVCR2 IPMK JUN KCNIP2 LIPE LYPD5 MEGF10 PDGFA PHTF2 PRDM8 PSD2 RBM38 S1PR3 SCN5A SLC24A3 THG1L TMEM163 YTHDF1 ZNF280B ZRANB3

Column: 41598_2023_38681_MOESM1_ESM.pdf-389-Unnamed_3
Caption: statistically significant increase of Myc in normal compared to tumour tissue (Supplementary file, Fig. **S1**)  Supplementary Information
Genes (24): ADM CLDN14 DIP2B DYRK1A EZR FBLN1 FOXA1 KCNQ5 KCNT2 LAMC3 LRRC37A2 LRRN3 NIP7 OTOF P2RY14 PRSS21 PSG7 SLC17A2 SLCO1C1 SRGN STK38 YPEL2 ZNF423 ZSWIM6

Column: 41598_2023_38681_MOESM1_ESM.pdf-389-Unnamed_4
Caption: statistically significant increase of Myc in normal compared to tumour tissue (Supplementary file, Fig. **S1**)  Supplementary Information
Genes (27): ARG1 ARHGAP26 ASPN AXIN2 BBOF1 CD79B CPM EDNRA GAB3 HTR3A KIF7 MAP3K2 MED13L NOPCHAP1 OGN OTULIN POU4F3 PPP1R1B PTN RCC1 SERTM1 SHANK1 SPOCD1 TCN1 TIMD4 TP53 ZDHHC20

Column: 41598_2023_38681_MOESM1_ESM.pdf-389-Unnamed_5
Caption: statistically significant increase of Myc in normal compared to tumour tissue (Supplementary file, Fig. **S1**)  Supplementary Information
Genes (27): AIM2 CCR8 ECM2 GUCY2D HSPA6 HTR2A HYDIN INPP1 JMJD6 MXRA8 NPTX2 NPTXR NRBP1 REV3L RIOK1 RTP4 SAMD4B SPRED1 SYTL5 TAF1A TMEM154 TPX2 TSPYL6 VANGL2 XRCC5 YWHAH ZNF430

Column: 41598_2023_38681_MOESM1_ESM.pdf-389-Unnamed_6
Caption: statistically significant increase of Myc in normal compared to tumour tissue (Supplementary file, Fig. **S1**)  Supplementary Information
Genes (26): ADAP2 BCL11B BTN3A1 CCNA1 CHST15 DAAM1 DDX60 EFEMP2 GABRA1 GABRR1 HLA-DQA1 MIS18BP1 MMP23B NIPAL4 ODC1 OR10V1 P2RY13 PAM PELI1 PMP22 RADIL ROR1 S1PR5 SLC39A1 UBXN10 YAP1

Column: 41598_2023_38681_MOESM1_ESM.pdf-389-Unnamed_7
Caption: statistically significant increase of Myc in normal compared to tumour tissue (Supplementary file, Fig. **S1**)  Supplementary Information
Genes (23): ARIH1 CARS1 CBLB CFAP45 CFD CSNK1G1 GPR34 LEFTY2 LRRN4 MIOS MMP7 MYOF PF4 PPP1R3B PRICKLE2 PTPRK RHOQ SEMG2 SETBP1 SIRPA SMNDC1 SPINDOC STMN2

Column: 41598_2023_38681_MOESM1_ESM.pdf-389-Unnamed_8
Caption: statistically significant increase of Myc in normal compared to tumour tissue (Supplementary file, Fig. **S1**)  Supplementary Information
Genes (26): AGO4 B4GALNT4 BIRC3 CAMK1D CRACD DEPTOR ENTHD1 EPC1 FAM110C IFITM2 KDSR KIF20A KRT17 LBH MLC1 NEU1 NTF3 P3H3 PCED1B RAB43 SKI TFPI TMSB15B TYMP VPREB3 WDR75

Column: 41598_2023_38681_MOESM1_ESM.pdf-389-Unnamed_9
Caption: statistically significant increase of Myc in normal compared to tumour tissue (Supplementary file, Fig. **S1**)  Supplementary Information
Genes (26): AKIRIN1 ARL4A CD1B CHPF2 CRY1 DRC1 EGR4 FOXC2 FRMD5 FXYD5 IL12RB1 IL15RA INAFM1 LHX5 NPFFR1 PPIL4 RIT2 RPS8 SNAI3 SPP1 STAC3 UBA6 UGT2B15 ULBP3 WBP1L ZNF608

Column: 41598_2023_38681_MOESM1_ESM.pdf-390-Unnamed_0
Caption: statistically significant increase of Myc in normal compared to tumour tissue (Supplementary file, Fig. **S1**)  Supplementary Information
Genes (5): EIF3E HBG2 PRMT5 RPL10A SHMT2

Column: 41598_2023_38681_MOESM1_ESM.pdf-390-Unnamed_1
Caption: statistically significant increase of Myc in normal compared to tumour tissue (Supplementary file, Fig. **S1**)  Supplementary Information
Genes (26): ATG12 BYSL C6 CCN1 CCNJ CORO1C DNAJB5 DUSP8 EPB42 FAM219A FEV FXR1 GRPEL1 HBB HBM KPNA3 LRCH2 MAPK12 PLSCR3 POLR1E PSMB10 RAX SOCS6 TMEM236 UMPS ZNF165

Column: 41598_2023_38681_MOESM1_ESM.pdf-390-Unnamed_2
Caption: statistically significant increase of Myc in normal compared to tumour tissue (Supplementary file, Fig. **S1**)  Supplementary Information
Genes (27): BAG2 BIRC7 CASP10 CHMP1B CHRNA7 DAW1 DGKG EMID1 FGF13 GPHRA HBG1 ITGA2 KPNA4 KRT78 MAFG MSRB3 MTFR1 NFIL3 NUAK2 PKNOX2 RBM7 RIPK2 SINHCAF SULF1 TIPE2 TRIM32 UGCG

Column: 41598_2023_38681_MOESM1_ESM.pdf-390-Unnamed_3
Caption: statistically significant increase of Myc in normal compared to tumour tissue (Supplementary file, Fig. **S1**)  Supplementary Information
Genes (26): ADNP2 APOL2 CLEC4E CLIC1 CNTNAP1 CSNK1E DNAJC3 EIF4A3 GARNL3 GMPS HBA1 HSPA1B HSPA8 HSPB8 KCNK10 KPNB1 MCMBP MGST1 NLRP6 NONO OR10K2 PABPC1 PRMT2IP PTRH2 RND3 TTPAL

Column: 41598_2023_38681_MOESM1_ESM.pdf-390-Unnamed_4
Caption: statistically significant increase of Myc in normal compared to tumour tissue (Supplementary file, Fig. **S1**)  Supplementary Information
Genes (26): AHNAK2 CALB2 CCT2 CDH19 CDH23 CDHR1 EIF4A1 GRIK4 HBA2 KLHL5 MAGED4 MAP1B NOA1 OSGIN2 POGLUT2 PRC1 PUM3 PYCR1 RPGR SLC17A1 SYNPO2 TAF4B TARS2 TGM2 TNFRSF10D WDR12

Column: 41598_2023_38681_MOESM1_ESM.pdf-390-Unnamed_5
Caption: statistically significant increase of Myc in normal compared to tumour tissue (Supplementary file, Fig. **S1**)  Supplementary Information
Genes (26): ANOS1 APBA2 ARF4 CCT5 CITED4 CPNE5 CPT1C CYFIP1 EPHA7 EPS15L1 FGD6 NHERF1 NPM1 OPN3 PAMR1 PLK2 PPP1R15B RECQL RPL7 SHD SLC1A4 SLC25A32 TCP1 TUFT1 UBE2I ZNF367

Column: 41598_2023_38681_MOESM1_ESM.pdf-390-Unnamed_6
Caption: statistically significant increase of Myc in normal compared to tumour tissue (Supplementary file, Fig. **S1**)  Supplementary Information
Genes (26): ABRACL ACVR1 ARHGAP23 AVEN CCT4 CDV3 CGREF1 DNAJA4 IFT57 IKZF2 INHBE LRRC59 MED14 NUP188 PABPC3 PPP2R2A PTX3 RHEX RTCB SLC13A1 SORD STMN3 TKT TMEM130 TMIGD2 TRPV5
